Source: Rummagene, which extracts columns of genes from supplementary tables. Genes are given as human symbols even where the study used another organism, and not in the table's order.

Genes (10): MT-CO1 MT-CO2 MT-CO3 MT-ND1 MT-ND2 MT-ND3 MT-ND4 MT-ND4L MT-ND5 MT-ND6
Column: 40850_2025_238_MOESM1_ESM.docx-3-PCGs

Paper: PMC12395869
